Paper: PMC12000412
Gene lists read by software from the paper's tables and supplementary files (Rummagene). Names were converted to human gene symbols, whatever the organism studied; row order is not kept.

Column: 41598_2025_98046_MOESM1_ESM.docx-4-Table_S5_Bond_Lengths_for_C6H14N_3_Fe_SCN_6_2_5H2O_5
Genes (6): C2, C3, C4A, C5, C6, C7
